Source: Rummagene, which extracts columns of genes from supplementary tables. Genes are given as human symbols even where the study used another organism, and not in the table's order.

Genes (11): ADRM1, EXOSC1, GOLPH3, LIN28A, PHF23, PMPCB, PPP3CB, SDHB, TFB1M, TIMM22, UBXN2A
Column: NIHMS2045162-supplement-Supplementary_Table_2.xls-GO_MSC-MEMvsMSC-KSHVMEM_Long-Unnamed_168

Genes (9): FOXRED2, GRWD1, LSM2, MYBBP1A, P4HB, PEX10, RNF19B, SDHAF2, ZDHHC24
Column: NIHMS2045162-supplement-Supplementary_Table_2.xls-GO_MSC-MEMvsMSC-KSHVMEM_Long-Unnamed_169

Genes (10): ANAPC7, COX7B, GSPT2, LIN28A, LYAR, MRPS11, SMURF2, TIMM50, TRAPPC2, ZFAND6
Column: NIHMS2045162-supplement-Supplementary_Table_2.xls-GO_MSC-MEMvsMSC-KSHVMEM_Long-Unnamed_170

Genes (8): ATP5PF, KEAP1, LMAN2, MIEF1, NOC2L, NOL9, TOMM20, USP7
Column: NIHMS2045162-supplement-Supplementary_Table_2.xls-GO_MSC-MEMvsMSC-KSHVMEM_Long-Unnamed_171

Genes (7): AKR7A2, BCAP31, DIS3, GOLGA7, POLR2D, PRPF19, UBE2G1
Column: NIHMS2045162-supplement-Supplementary_Table_2.xls-GO_MSC-MEMvsMSC-KSHVMEM_Long-Unnamed_172

Genes (7): CDC20B, MRPS2, NDUFA8, RNF5, SART1, SGTA, SGTB
Column: NIHMS2045162-supplement-Supplementary_Table_2.xls-GO_MSC-MEMvsMSC-KSHVMEM_Long-Unnamed_173

Genes (7): AIP, FCF1, FECH, MAK16, PSMB1, TIMM10, UBE2J1
Column: NIHMS2045162-supplement-Supplementary_Table_2.xls-GO_MSC-MEMvsMSC-KSHVMEM_Long-Unnamed_174

Genes (7): COX18, DDX54, RBMX2, SIRT6, TIMM17B, UBXN8, UQCRB
Column: NIHMS2045162-supplement-Supplementary_Table_2.xls-GO_MSC-MEMvsMSC-KSHVMEM_Long-Unnamed_175

Genes (7): GSK3A, MPV17L2, NLGN1, PDE12, ROMO1, RRP8, WDR26
Column: NIHMS2045162-supplement-Supplementary_Table_2.xls-GO_MSC-MEMvsMSC-KSHVMEM_Long-Unnamed_176

Genes (6): EXOSC3, FBXO3, PEX26, SOCS4, SUCLG1, UTP6
Column: NIHMS2045162-supplement-Supplementary_Table_2.xls-GO_MSC-MEMvsMSC-KSHVMEM_Long-Unnamed_177

Genes (8): CCDC47, CTNNB1, DDX56, GOLGA7B, GTPBP4, KPNA5, LIN28A, TREX1
Column: NIHMS2045162-supplement-Supplementary_Table_2.xls-GO_MSC-MEMvsMSC-KSHVMEM_Long-Unnamed_178

Genes (7): CUL3, LAS1L, PYGL, RAB3GAP2, SDAD1, SMARCC1, TIMM9
Column: NIHMS2045162-supplement-Supplementary_Table_2.xls-GO_MSC-MEMvsMSC-KSHVMEM_Long-Unnamed_179

Genes (7): ANAPC11, POP7, RPS19, SEC61G, SRPRB, SUCLG2, TBL1X
Column: NIHMS2045162-supplement-Supplementary_Table_2.xls-GO_MSC-MEMvsMSC-KSHVMEM_Long-Unnamed_180

Genes (7): AP1S3, COMMD1, LAMP1, NDUFA13, PHF5A, RIOX2, USP44
Column: NIHMS2045162-supplement-Supplementary_Table_2.xls-GO_MSC-MEMvsMSC-KSHVMEM_Long-Unnamed_181

Genes (7): ALDOA, DDX21, GBA1, GSK3A, PXK, UCHL5, UTP23
Column: NIHMS2045162-supplement-Supplementary_Table_2.xls-GO_MSC-MEMvsMSC-KSHVMEM_Long-Unnamed_182

Genes (7): EBNA1BP2, ELOB, HAP1, PSMC6, RANBP6, RPL26, UQCRC2
Column: NIHMS2045162-supplement-Supplementary_Table_2.xls-GO_MSC-MEMvsMSC-KSHVMEM_Long-Unnamed_183

Genes (7): DNAJB9, FBXO7, MAEA, NDUFA11, RBIS, RPL23, SNRPG
Column: NIHMS2045162-supplement-Supplementary_Table_2.xls-GO_MSC-MEMvsMSC-KSHVMEM_Long-Unnamed_184

Genes (7): ACO2, ARIH1, NMT1, PSMD6, SNRPB, TAOK2, URB2
Column: NIHMS2045162-supplement-Supplementary_Table_2.xls-GO_MSC-MEMvsMSC-KSHVMEM_Long-Unnamed_185

Genes (7): COX4I1, KCTD2, PJA2, RPLP0, SRSF9, TIMM29, TSG101
Column: NIHMS2045162-supplement-Supplementary_Table_2.xls-GO_MSC-MEMvsMSC-KSHVMEM_Long-Unnamed_186

Genes (6): BNIP3L, GYG1, NUP93, TGS1, ZNRF1, ZYG11B
Column: NIHMS2045162-supplement-Supplementary_Table_2.xls-GO_MSC-MEMvsMSC-KSHVMEM_Long-Unnamed_187

Genes (6): DERL2, PINK1, RPS17, UBR3, UQCC2, WBP2
Column: NIHMS2045162-supplement-Supplementary_Table_2.xls-GO_MSC-MEMvsMSC-KSHVMEM_Long-Unnamed_188

Genes (6): BAG6, CDC26, GTF2H5, SPHK2, UBQLN4, VPS37B
Column: NIHMS2045162-supplement-Supplementary_Table_2.xls-GO_MSC-MEMvsMSC-KSHVMEM_Long-Unnamed_189

Genes (6): FZD5, HSPBP1, JKAMP, NDUFB1, WDR3, ZDHHC14
Column: NIHMS2045162-supplement-Supplementary_Table_2.xls-GO_MSC-MEMvsMSC-KSHVMEM_Long-Unnamed_190

Genes (6): BCAP31, BID, CSNK2A2, GID8, PASK, UTP25
Column: NIHMS2045162-supplement-Supplementary_Table_2.xls-GO_MSC-MEMvsMSC-KSHVMEM_Long-Unnamed_191

Genes (6): ADRM1, DDA1, OS9, PEX6, RPS8, SIRT6
Column: NIHMS2045162-supplement-Supplementary_Table_2.xls-GO_MSC-MEMvsMSC-KSHVMEM_Long-Unnamed_192

Genes (5): MSH2, RNF19B, SNX16, WDR77, ZFAND2A
Column: NIHMS2045162-supplement-Supplementary_Table_2.xls-GO_MSC-MEMvsMSC-KSHVMEM_Long-Unnamed_193

Genes (5): ANAPC7, AP4M1, GNA12, IDE, RPS14
Column: NIHMS2045162-supplement-Supplementary_Table_2.xls-GO_MSC-MEMvsMSC-KSHVMEM_Long-Unnamed_194

Genes (5): ASCC2, COX7C, EIF2A, PDCD5, USP7
Column: NIHMS2045162-supplement-Supplementary_Table_2.xls-GO_MSC-MEMvsMSC-KSHVMEM_Long-Unnamed_195

Genes (5): GBA1, RPL38, UBE2G1, VPS8, WNT10B
Column: NIHMS2045162-supplement-Supplementary_Table_2.xls-GO_MSC-MEMvsMSC-KSHVMEM_Long-Unnamed_196

Genes (5): ASCC3, NOP58, SRP19, SUCLA2, TMF1
Column: NIHMS2045162-supplement-Supplementary_Table_2.xls-GO_MSC-MEMvsMSC-KSHVMEM_Long-Unnamed_197

Genes (5): CDC20B, FBXO9, NDUFA5, NOL10, NUP62
Column: NIHMS2045162-supplement-Supplementary_Table_2.xls-GO_MSC-MEMvsMSC-KSHVMEM_Long-Unnamed_198

Genes (5): IMP3, ISCU, PSMB1, TRIM39, ZFAND2A
Column: NIHMS2045162-supplement-Supplementary_Table_2.xls-GO_MSC-MEMvsMSC-KSHVMEM_Long-Unnamed_199

Genes (5): FASTKD2, NDUFA7, PKIG, UBR1, UBXN8
Column: NIHMS2045162-supplement-Supplementary_Table_2.xls-GO_MSC-MEMvsMSC-KSHVMEM_Long-Unnamed_200

Genes (5): ACD, FBXO3, MRPL22, RHBDD2, SDHD
Column: NIHMS2045162-supplement-Supplementary_Table_2.xls-GO_MSC-MEMvsMSC-KSHVMEM_Long-Unnamed_202

Genes (5): EIF4A3, GRPEL1, PSME3, SORBS1, UBE2D3
Column: NIHMS2045162-supplement-Supplementary_Table_2.xls-GO_MSC-MEMvsMSC-KSHVMEM_Long-Unnamed_203

Genes (5): CTNNB1, MOAP1, NDUFA9, PML, RUVBL2
Column: NIHMS2045162-supplement-Supplementary_Table_2.xls-GO_MSC-MEMvsMSC-KSHVMEM_Long-Unnamed_204

Genes (5): AKT2, CHP1, CUL3, RPS21, TOPORS
Column: NIHMS2045162-supplement-Supplementary_Table_2.xls-GO_MSC-MEMvsMSC-KSHVMEM_Long-Unnamed_205

Genes (5): FTSJ3, ITCH, NDUFS7, RANBP2, USP44
Column: NIHMS2045162-supplement-Supplementary_Table_2.xls-GO_MSC-MEMvsMSC-KSHVMEM_Long-Unnamed_207

Genes (5): FBXW11, POP4, RPEL1, TIMM8B, UCHL5
Column: NIHMS2045162-supplement-Supplementary_Table_2.xls-GO_MSC-MEMvsMSC-KSHVMEM_Long-Unnamed_208

Genes (5): BFAR, ELOB, RIOK2, SDHC, UBE2D3
Column: NIHMS2045162-supplement-Supplementary_Table_2.xls-GO_MSC-MEMvsMSC-KSHVMEM_Long-Unnamed_209

Genes (57): ANAPC15, APOA5, AURKC, CCL26, CDT1, CENPE, CENPQ, CH25H, CHAF1A, CHFR, CHMP1A, CHMP3, CYP1A1, DDRGK1, FBXO5, FEN1, H1-10, H2BC4, H4C11, H4C8, HAUS2, HERC5, HLA-DRA, HMGN2, HSF2BP, HUS1, IFIT1, IL33, KAT5, KIF23, LEP, MAD2L2, MCM2, MMP3, NCAPH2, NPAS1, OASL, P2RX7, PATL1, PAX6, PCDHB5, PPP2R1A, PTK2B, RAB11FIP3, RACGAP1, RAD51AP1, RPL27A, RPS3, SEPTIN1, SERPINB4, SIRT2, SLC12A8, SPDL1, SPHK1, SRC, STMN1, WASF2
Column: NIHMS2045162-supplement-Supplementary_Table_2.xls-GO_MSC-KSvsMSC-KSHVKS_Short-core_enrichment

Genes (76): ADAMTSL4, ADH6, AKR1C1, ANAPC11, ANAPC15, APOA5, AURKB, AURKC, BCL7B, BIN3, CCL7, CDC25B, CDH1, CDK5R1, CDT1, CENPA, CENPH, CH25H, CHFR, CHMP2A, CHMP4B, CYP1A1, CYP26B1, ELOVL3, FBXO5, GAPDH, GINS1, GRIN2D, H1-10, H2BC11, H2BC4, H3C6, H4C11, H4C12, H4C8, HAUS2, HERC5, HLA-DRA, HLA-DRB5, HMGA2, HMOX1, IFIH1, IFIT1, IL26, IL33, JCHAIN, KANK2, KIF11, KIFC2, KNSTRN, LEP, LIPC, LZTS2, MMP3, MPP2, NCAPG2, NDE1, OASL, PIN1, PPP2R1A, PTGDS, RAD51, RAD51D, RASGRP1, RPL29, RPS6KA2, RSAD2, SIRT2, SLC5A3, SLC6A9, SLCO4A1, SNX9, STN1, TTL, UBE2I, ZWINT
Column: NIHMS2045162-supplement-Supplementary_Table_2.xls-GO_MSC-KSvsMSC-KSHVKS_Short-Unnamed_10

Genes (88): AAAS, ADH6, AKR1C1, AKR1C2, ANAPC11, ANAPC15, AURKC, BRCA1, C1QTNF1, C9orf78, CAMK2A, CCNB1, CCND1, CD36, CD74, CDCA5, CDH18, CDKN2B, CENPA, CENPE, CFI, CH25H, CHMP1A, CHMP4B, CYP1A1, CYP24A1, CYP26B1, DCTN2, DDX60, ELOVL3, FBXO5, FCGR1A, GBP2, GRIN2A, GRIN2D, H2AX, H2BC8, H3C6, H4C11, H4C12, H4C3, H4C8, HAUS2, HERC5, HLA-DRA, HLA-DRB5, IBSP, IFIH1, IFNA1, IL18R1, IL33, KAT5, KIF4A, KIFC2, LIPC, LZTS2, MMP3, NCAPG2, NEK6, NUDC, NUPR1, OASL, PCSK9, PIK3C2B, PRKAR1B, RACGAP1, RAD51, RAD51AP1, RASGRP1, ROMO1, RPL13A, RPL23, RSAD2, SCD, SH2B3, SLC6A15, SLC6A9, SLCO4A1, SLX1B, SMARCD3, SPIRE1, ST8SIA6, TAF10, TPX2, TSPYL4, TTK, WNT9A, ZWINT
Column: NIHMS2045162-supplement-Supplementary_Table_2.xls-GO_MSC-KSvsMSC-KSHVKS_Short-Unnamed_11

Genes (93): ABCA1, AGT, AKR1C1, AKR1C2, AKR1C3, ANAPC10, APOL1, ASF1B, BAIAP2, BCL7C, BIN3, C9, C9orf78, CCDC61, CCNB1, CD14, CD36, CD74, CENPE, CENPH, CFI, CH25H, CHAF1A, CHFR, CHMP2A, CHMP4B, CRISPLD2, CYP26B1, ELOVL3, FAAH, FAM3A, FPR2, GALNT9, GRIK1, H1-10, H2BC7, H4C11, H4C12, H4C14, H4C3, H4C8, HLA-DPA1, HLA-DRB5, HSF2BP, IFIH1, IFIT1, IL13RA2, IL23A, IL33, INSIG1, KCNJ8, KIFC2, KNL1, LCMT1, LIPC, MCM2, MCM5, MDFI, ME1, MMP3, NCAPG2, NUF2, OAS1, OASL, PCDHB14, PDXP, PINX1, PRC1, RACGAP1, RAD51, RASGRP1, RHOA, RMI2, RPS27, RPS29, RPS6KA2, RRS1, RSAD2, SEPTIN1, SERPINB9, SLC44A3, SLC5A3, SLC6A15, SLC7A11, SPHK1, SPIRE1, STMN1, TENM2, TRIP13, UBB, UNC119, ZFP36L1, ZWINT
Column: NIHMS2045162-supplement-Supplementary_Table_2.xls-GO_MSC-KSvsMSC-KSHVKS_Short-Unnamed_12

Genes (100): AAAS, ABCA1, ABCC2, ABCC9, ADH6, AKR1C1, AKR1C2, ANAPC11, AURKA, AURKC, BCL7C, C9, C9orf78, CCNB1, CCR7, CD226, CD36, CDC45, CDCA8, CDK1, CDT1, CENPE, CFI, CHFR, COL1A1, COLEC10, CRLF2, CSNK2B, CYP1B1, CYP26B1, DCTN2, DPY19L2, FAAH, FBXO5, FPR2, GPR3, GRIN2A, H1-10, H2BC10, H2BC4, H4C12, H4C14, H4C2, H4C3, H4C8, HAS3, HLA-DPA1, HLA-DPB1, HLA-DRB5, HSF2BP, IFIH1, IFIT2, IFITM1, IFNA1, IL13RA2, IL18R1, IL1B, IL23A, IL33, KIAA0753, KIF15, LDLR, LIF, LIPC, LIPG, LZTS2, MAP3K8, MED10, MIS18A, NCAPH2, NEK6, NSFL1C, NSMCE1, NUF2, OASL, PAX6, PCDHB12, PCDHB14, PCDHB16, PDGFD, PIM1, PINX1, PMAIP1, RASGRP1, RGS4, RIGI, RPS14, RPS3, RPS6KA2, RSAD2, SCD, SIRT2, SLC38A4, SLC5A3, SLC7A11, SMARCD3, SPTBN1, TIPIN, TLR3, VPS4A
Column: NIHMS2045162-supplement-Supplementary_Table_2.xls-GO_MSC-KSvsMSC-KSHVKS_Short-Unnamed_13

Genes (101): ABCA1, AKR1B10, AKR1C1, ANAPC11, ANAPC15, ARRB2, ASPM, BICD1, BRME1, C9orf78, CARD14, CCL2, CCNB1, CD36, CD74, CDH10, CDT1, CENPE, CENPH, CFDP1, CHI3L1, CHMP2A, COL11A1, COLEC10, CXCL8, CYP1B1, DOT1L, EIF3B, FAAH, FADS2, FBXO5, FCGR1A, FPR2, GCNT4, GPNMB, H1-4, H2BC6, H3C6, H4C14, H4C2, H4C3, HLA-DMA, HLA-DPA1, HLA-DPB1, HLA-DRB5, HMGA1, IFIH1, IFIT1, IFIT2, IFNA1, IL13RA2, IL15RA, IL18R1, IL1B, IL23A, IL33, IMPA2, INSYN2B, IRAK3, KIF4B, LCMT1, LIPG, MAD2L2, MED10, MSX2, NDC80, NPPC, NUF2, OAS1, PARK7, PCDHB12, PCDHB16, PCSK9, PIM1, PINX1, PLB1, PPP2R1A, PRICKLE1, PTGS2, RAB7B, RASGRP1, RHOA, RIGI, RRS1, RSAD2, SCD, SEPTIN1, SERPINB9, SLC15A3, SLC38A6, SLC5A3, SLC7A11, SPDL1, SPIRE1, STAT1, TOP2A, TSPYL4, UNC119, VPS4A, WNT7B, XDH
Column: NIHMS2045162-supplement-Supplementary_Table_2.xls-GO_MSC-KSvsMSC-KSHVKS_Short-Unnamed_14

Genes (96): ABCA1, AGT, AKR1C1, AKR1C2, AKR1C3, ANAPC15, ARRB2, ASF1B, AURKB, BCL7B, BIRC5, BRCA1, CCNB1, CD14, CD226, CD36, CD74, CDC25B, CDT1, CENPA, CENPN, CHFR, CHI3L1, CHMP2A, CLDN18, COL1A1, COLEC10, CYP1B1, CYP26B1, DDX60, DPP4, EIF3A, ERCC1, FAAH, FADS2, FBXO5, FCGR1A, FGF2, FPR2, GCNT4, GINS4, H2BC11, H3C6, H4C1, H4C11, H4C12, H4C14, H4C2, H4C8, HECW2, HLA-DMA, HLA-DPA1, HSF2BP, IFIH1, IFIT1, IFITM1, IFNA1, IFNA13, IL13RA2, IL18R1, IL23A, IL33, INSIG1, IRAK3, LIPG, MARCHF1, MRPL20, NCAPG, NCAPG2, NCAPH2, NDC80, NUDC, NUF2, OAS1, PCDHB13, PCDHB7, PCSK9, PLCB1, PRKCH, RAD51AP1, RASGRP1, RHOA, RPS3, SERPINB9, SLC1A3, SLC29A1, SPC25, SPDL1, SPRY1, SPTBN1, TICAM2, TNFSF11, TNXB, VPS4A, WNT3, ZNF593
Column: NIHMS2045162-supplement-Supplementary_Table_2.xls-GO_MSC-KSvsMSC-KSHVKS_Short-Unnamed_15

Genes (98): AAAS, ABCA7, ADH6, AGT, AKR1B10, AKR1C2, AKR1C3, AKR1C4, ANAPC15, ANK3, ANP32B, APOL1, BATF, C1QTNF1, C9, CCL2, CD14, CD226, CD36, CDCA5, CDH6, CDT1, CENPI, CHFR, CHMP2A, CHMP3, COL14A1, COLEC10, CXCL2, CXCL6, CYP1B1, DDIT3, DPP4, FBXO5, FCGR1A, FPR2, FZD7, GINS2, GPR75, H2BC11, H4C11, H4C2, H4C5, H4C8, HECW2, HSPA1B, IFIH1, IFIT3, IFNA13, IL13RA2, IL18R1, IL21R, IL23A, IMPA2, KCNJ8, KIF4A, KNL1, KYNU, LACC1, MSMO1, NAA10, NCF2, NDC80, NEK6, NOP53, NUF2, OAS1, OAS3, PCDHA7, PCDHB16, PCSK9, POMC, PRKCH, PSRC1, RAD51AP1, RAD54L, RASGRP1, RPL26, RPL35A, SCARB1, SEPTIN1, SERPINB9, SIRT2, SLC29A1, SLC38A2, SOCS3, SOX9, SPC25, SPDL1, STAT1, STX1B, TLR3, TNFSF11, TRIP13, TTK, UNC93B1, VPS4A, ZWINT
Column: NIHMS2045162-supplement-Supplementary_Table_2.xls-GO_MSC-KSvsMSC-KSHVKS_Short-Unnamed_16

Genes (108): AAAS, ABCA7, ADH6, AGT, AKR1B10, AKR1C3, AKR1C4, ANAPC10, ANAPC11, ANAPC15, APOL1, AURKA, BLM, C9, C9orf78, CCL2, CCNB1, CCNB2, CD14, CD226, CD36, CD74, CDK1, CDS1, CDT1, CENPE, CENPI, CHAF1A, CHMP1A, CIAO2B, CIITA, COLEC10, CRLF2, CXCL6, CYP26B1, DAPK1, DDX60, DHX58, EDF1, EME1, EXO1, EZH2, FADS1, FCGR1A, FGF2, FZD5, GIPC1, GK, H1-4, H2BC11, H2BC8, H4C1, H4C12, H4C3, H4C9, HLA-DMB, HMGB2, IFIH1, IFIT3, IL18R1, IL23A, IL7, INSIG1, INSYN1, JAK3, LDLR, LIPG, MAD2L2, MASP1, MIF4GD, MIS18A, MPZL3, MX1, NDC80, NUDC, NUF2, OAS1, P2RX5, PAX8, PCDHB6, PCDHB7, PLB1, PRC1, PTGS2, RAB7B, RASGRP1, REEP4, RFTN2, RHOA, RIGI, RMI2, SEPTIN1, SERPINB9, SGO2, SLC2A5, SLC4A11, SLC6A6, SOCS3, SPC25, SPP1, ST8SIA5, TENM3, TICAM2, TLR3, TRIP13, TTK, WNT4, XDH
Column: NIHMS2045162-supplement-Supplementary_Table_2.xls-GO_MSC-KSvsMSC-KSHVKS_Short-Unnamed_17

Genes (103): AAAS, AARS1, ABCC9, ABHD5, AKR1B1, AKR1C3, APOL1, AURKA, AURKB, BATF, BCL3, BCL7C, C9, CALM1, CCR7, CD226, CD36, CD74, CDC20, CDK1, CDT1, CENPA, CHMP2A, COL1A1, COLEC10, CTSD, CXCL3, CYP1B1, DDX60, DPP4, EDN1, ESPL1, EZR, FADS1, FADS2, FCGR1A, FPR2, FSCN1, FZD5, H1-4, H2BC4, H4C1, H4C12, H4C14, H4C15, H4C3, H4C5, H4C9, HLA-F, IFI35, IFNA13, IHO1, IL15, IL18R1, IL23A, IL7, INSIG1, ISG15, JAK3, KIF22, KIF2C, LACC1, LDLR, MASTL, MIS18A, MSMO1, NAA10, NDC80, NOX3, NPC1, OAS1, PARP9, PCDHA3, PCDHA7, PCDHB3, PINX1, PLK1, POMC, PRKCH, PTGS2, RAD51AP1, RESF1, RFTN2, RHOA, RIGI, RPS6KA2, SCARB1, SERPINB9, SHANK3, SLC38A1, SLC39A8, SLC7A11, SOCS3, SPDL1, SPIRE1, STX1B, STXBP1, TICAM2, TOP2A, TRIP13, TTK, XKR9, ZWINT
Column: NIHMS2045162-supplement-Supplementary_Table_2.xls-GO_MSC-KSvsMSC-KSHVKS_Short-Unnamed_18

Genes (110): ABCA5, ABCC9, ADRB2, AGT, AKR1B1, AKR1B10, AKR1C3, AKR1C4, ANP32B, AURKA, AURKB, BANF1, BATF, BCL3, BCL7B, C9, C9orf78, CCL26, CCNB1, CCR7, CD226, CD36, CD74, CDCA8, CDH10, CDT1, CENPA, CENPE, CENPF, CHFR, CHMP2A, CLSPN, CNTROB, COL3A1, COLEC10, COLEC12, CTSD, CYP1B1, CYP2E1, DHCR7, EIF2B3, EREG, FAAH, FABP3, FADS2, FCGR1A, FZD5, GCNT4, GPR3, H2BC17, H2BC7, H4C13, H4C15, H4C3, H4C9, HAUS7, HLA-DPA1, HSPA1A, IDI1, IFNA1, IFNA13, IL1R1, IL23A, IMPA2, INSIG1, IRAK3, JAK3, KIF11, KIT, KYNU, LACC1, LDLR, LIF, LIPG, LMNB1, LRP8, MAN1C1, NCAPG2, NCAPH, NDC80, NFKBIZ, NME1, NPC1, NUDC, NUF2, OAS1, OAS3, P2RX5, PARP9, PCDHB2, PIBF1, PIWIL4, PLCB4, PLK1, PSRC1, PTGS2, RAE1, RPS3, SERPINB9, SHFL, SLC38A4, SPC25, STAT1, TENM3, TICAM2, TIMP1, TLR3, TNFSF11, TRIP13, TUBG2
Column: NIHMS2045162-supplement-Supplementary_Table_2.xls-GO_MSC-KSvsMSC-KSHVKS_Short-Unnamed_19

Genes (104): ABCA3, ABCA7, AGT, AKR1B10, AKR1C3, AKR1C4, ANAPC11, AURKB, BATF, BCL3, BRCA1, BUB1B, C1R, CCL26, CCL7, CCR7, CD14, CD226, CD36, CDT1, CENPA, CENPE, CENPF, CHAF1A, CHRNG, COLEC12, CRLF2, CYP1B1, CYP26B1, DCTN1, DDX60, DOT1L, EDN1, FABP3, FADS1, FASN, FBXO5, FCGR1A, FZD5, GCH1, H2BC10, H3C4, H4C13, H4C14, H4C15, H4C3, H4C4, H4C5, HAUS5, HAUS7, HMGCS1, HSD17B6, IDI1, IFI27, IFNA1, IL1R1, IL23A, IL6, INSIG1, JAK3, KCNJ15, KIF11, KIF14, KIF22, KIF4B, KLF4, KYNU, LACC1, LCMT1, LNPEP, LRP8, MAP1S, ME1, MSX2, MX1, NCAPH2, NDC80, NDE1, NFATC2, NPC1, NUF2, NUSAP1, OAS1, OAS3, PCDHA3, PCDHA6, PCDHB11, PLA2G4C, PLSCR4, PMAIP1, PNPLA3, PNPLA7, PRDM1, RAB35, RPS11, SEPTIN1, SGO2, SHANK3, SIRT2, SPC25, STAT1, TLR3, TNFSF11, TTK
Column: NIHMS2045162-supplement-Supplementary_Table_2.xls-GO_MSC-KSvsMSC-KSHVKS_Short-Unnamed_20

Genes (106): ABCA1, ABCA13, ADRB2, AGT, AKR1C3, AKR1C4, ANAPC10, ANAPC15, ANKRD53, BARD1, BCL3, BIRC5, BST2, BUB1B, CCL26, CCNB1, CD14, CD226, CD74, CDH10, CENPF, CEP85, CFB, CHAF1A, CHFR, CHMP1A, CHMP2A, CHMP3, CIITA, CLDN18, COL12A1, COLEC10, CTDSP2, CYP26B1, CYP2E1, DHCR7, ERCC1, ESPL1, FADS1, FCGR1A, FGF2, GNB3, GPLD1, H1-3, H2AC4, H2BC4, H2BC6, H4C14, H4C2, H4C4, H4C9, HASPIN, HAUS7, HAUS8, HIF1A, HLA-DPB1, HMGB2, HMGCS1, HOGA1, IFNA1, IFNA13, IL23A, IL6, IL7, INSIG1, JAK3, KIF22, KLHDC8B, LACC1, LDLR, MX2, NAA10, NCAPG, NDC80, NFATC2, NLRC4, NPFF, OAS1, OAS3, PARP14, PCDHB13, PCDHB9, PDK4, PDPN, PDXP, PLCB1, PNPLA7, PSRC1, PTGS2, RIGI, SCARB1, SEPTIN8, SERPINB9, SIRT2, SLBP, SLC1A3, SLC39A8, SLC7A11, SOD1, SPAG5, STAT1, STAT2, TDRKH, TNFRSF11B, TTK, ZBTB1
Column: NIHMS2045162-supplement-Supplementary_Table_2.xls-GO_MSC-KSvsMSC-KSHVKS_Short-Unnamed_21

Genes (107): AKR1B1, AKR1C3, ANAPC11, APOBEC3D, ASAH2, BATF, BCL3, BUB1B, C1R, C9orf78, CCL2, CCL20, CCL7, CCNB1, CD14, CD226, CDH13, CDT1, CENPE, CHMP1A, CHRNA10, CHRNG, CIT, COLEC10, CORIN, CYP1B1, CYP2E1, DDX60, DRG2, EREG, ESPL1, FAAH, FABP3, FANCD2, FASN, FZD5, H1-1, H2AC8, H2BC15, H2BC17, H2BC4, H3C4, H4C15, H4C2, H4C9, HASPIN, HLA-DPA1, HOGA1, HSD17B6, IDI1, IFNA1, IFNA13, IHO1, IL24, IL33R, INSIG2, IRF7, JAK3, KCNJ8, KIF14, KLHDC8B, LDLR, LPCAT3, MASTL, MPV17L, MSX2, MX2, NCOR1, NDC80, NEK2, NUF2, PARP14, PARP9, PAX8, PCDHA10, PCDHA6, PCSK9, PDPN, PIDD1, PINX1, PLB1, PLK1, POMC, PSRC1, PTGS2, RAB27A, RIGI, RNF220, SCARB1, SEPTIN1, SERPINB9, SGO1, SGO2, SLC15A3, SLC38A2, SPC25, SPIRE1, SPP1, SPRY2, STARD4, SVEP1, TACC2, TLR3, TRIP13, TSPYL4, TTK, ZWINT
Column: NIHMS2045162-supplement-Supplementary_Table_2.xls-GO_MSC-KSvsMSC-KSHVKS_Short-Unnamed_22

Genes (101): ABCA7, AGT, AKR1B1, AKR1C4, ANKRD53, ARF1, ASF1B, ASPM, AURKB, BCL3, CCR7, CD14, CD226, CD74, CDA, CDC20, CDCA8, CNTROB, COL1A1, CYP1B1, DDX60, DLGAP5, FCGR1A, GGT1, GPLD1, GRIN2D, H1-5, H2BC11, H3C4, H4C13, H4C15, H4C2, HACD4, HASPIN, HIF1A, HLA-DPA1, HSD17B6, IL1R1, IL24, IL6, INSIG1, IRAK3, ISG15, KCNJ8, KIF14, KIF22, KLF4, KRT16, KYNU, LACC1, LCMT1, LEPR, LIPG, LMNA, MAD2L2, MALT1, MASP1, MFSD2A, NCAPG, NDC80, NFIL3, NPFF, NUDC, OAS1, OAS2, OAS3, OGT, PCDHB13, PDE2A, PDK4, PECAM1, PINX1, PLA2G4C, PLB1, PLCB1, PLK1, PLOD2, PMAIP1, RAD51AP1, RIGI, RMI2, SCARB1, SCN2A, SEPTIN9, SERPINB9, SIRT2, SLC39A8, SPC25, SPP1, STARD4, STYXL1, TICAM2, TLR3, TNFSF11, TOP2A, TPX2, TRIP13, TSPYL4, TTK, TUBG2, YBX3
Column: NIHMS2045162-supplement-Supplementary_Table_2.xls-GO_MSC-KSvsMSC-KSHVKS_Short-Unnamed_23

Genes (102): ABCA1, ABCA5, ACSL3, AGT, AKAP5, AKR1C4, ASAH2, ASF1B, ATF3, AURKB, BCL7C, BMPR1B, BST2, BTN3A1, C1S, CCDC61, CCR7, CD226, CD74, CDC25B, CDCA8, CDH6, CDT1, CENPE, CENPF, CENPN, CHFR, CHMP1A, CHMP3, CHRNA10, CIT, COL1A2, COLEC10, CYP2E1, DDX60, EIF3K, ENPP2, EPHX1, EREG, FADS1, FASN, FZD5, GCH1, GRIN2A, H1-3, H1-5, H2AC4, H4C1, H4C13, H4C2, H4C4, H4C8, HASPIN, HECW2, HMGCS1, HSPA1B, IFITM1, IFITM3, IHO1, IL15, IL1B, IL27RA, IL6, IMPA2, IRAK3, JAK3, LACC1, LFNG, MCOLN2, MSMO1, MYBL2, NCAPH2, NDUFC2, NUDC, OAS1, PARP14, PCDHA10, PINX1, PLA2G4C, PLB1, PLIN1, PLK1, PLK3, PLSCR1, PRKCH, PSRC1, PTPRC, RAB35, RIGI, SLC16A7, SLC22A4, SPC24, SPC25, STAB1, STARD4, STK33, TACC2, TBCE, TLR3, TTK, TUBG2, WFIKKN1
Column: NIHMS2045162-supplement-Supplementary_Table_2.xls-GO_MSC-KSvsMSC-KSHVKS_Short-Unnamed_24

Genes (104): AAAS, ABCA5, ACSBG1, ADA, AGT, AKR1B10, AKR1C3, ANAPC11, ANXA11, ARF1, ASPM, AURKC, B4GALT5, BIRC5, BST2, C3AR1, CCNB1, CD34, CDC45, CDCA5, CDCA8, CDO1, CENPE, CENPF, CHAF1B, CHMP3, CKAP2, CYP2E1, DAPK1, DDO, DDX60, DHX58, DPF3, EMILIN2, ENPP2, EPHX1, ERCC6L, ESPL1, GRIN2D, H2BC15, H3C3, H4C1, H4C4, H4C8, HEG1, HIF1A, HLA-DPA1, HMGA2, IFITM1, IL1R1, IL24, IL27RA, INSIG1, IRAK3, JAK3, KIF15, KIF22, KIFC1, LACC1, LDLR, LEPR, MAD2L2, MAP1S, MASP1, MFSD2A, MID2, MYLIP, NCAPH2, NDE1, NFATC2, NFKBIZ, NUDC, NUF2, OAS1, PARP14, PARP9, PCDHB6, PCSK9, PDK4, PECAM1, PIBF1, PLK1, PTGS2, RAET1G, RPS21, RTP4, SERAC1, SGO2, SLC38A4, SLC39A8, SLC6A6, SPC24, SPI1, STARD4, TDRKH, THEM5, TLR3, TMCC1, TPX2, TRIP13, TTK, USP18, WNT4, XKR6
Column: NIHMS2045162-supplement-Supplementary_Table_2.xls-GO_MSC-KSvsMSC-KSHVKS_Short-Unnamed_25

Genes (94): ABCA1, ABCC3, ADORA1, AKR1B1, AKR1C4, AURKB, BABAM1, BIRC5, BUB1, BUB1B, C1R, C3AR1, CCDC61, CCNB1, CCR7, CD14, CD226, CD74, CDC25B, CDC25C, CDC45, CDCA2, CDCA8, CDH6, CDT1, CENPE, CHMP1A, CNEP1R1, CXCL6, DHCR7, DPF3, EREG, ESPL1, EXOC6, FANCA, FANCD2, FGF2, FZD5, GNB3, GP1BA, GRIN2A, H1-4, H2AC8, H2BC11, H4C5, HACD4, HAUS5, HMGA1, HMGCS1, HOGA1, HSD17B6, IFNA1, IL15, IL20RB, IL24, INSIG1, KIF11, KIF14, LAPTM5, MACROH2A1, METTL3, NDE1, NEK2, NLRC5, NOX5, NUF2, OAS3, PARP9, PCDHB3, PDE2A, PHB2, PIBF1, PLK1, PSRC1, RIGI, RTP4, SEPTIN8, SERPINB9, SGO2, SHFL, SLC15A3, SLC1A3, SLC38A6, SPC24, SPC25, SRF, TET3, TGFB1, TLR3, TNFRSF11B, TNXB, TRIP13, TSPAN6, TUBGCP5
Column: NIHMS2045162-supplement-Supplementary_Table_2.xls-GO_MSC-KSvsMSC-KSHVKS_Short-Unnamed_26

Genes (95): ABCA5, AKR1C3, ASS1, AURKB, BCL3, BIRC5, BUB1, BUB1B, C1R, C1S, CALM1, CCR7, CD226, CDC20, CDCA5, CENPE, CENPF, CFB, CFL1, CKAP2, CYP2E1, DDX60, DENND1B, DLGAP5, EPHX1, EPS8, EZR, FABP3, FADS1, FANCA, FBXO2, FBXO5, FGF2, FHL1, GCH1, GLS, H1-1, H1-3, H1-4, H3C8, H4C12, H4C13, H4C5, H4C9, HACD2, HECW2, HLA-DPB1, IL15, IL15RA, IL20RB, IL21R, IL27RA, IRAK3, JAK3, KIF14, KIF15, KIF22, KLHDC8B, KNSTRN, LCMT1, MBP, NCAPG, NCAPH, NDC80, NDUFC2, OAS3, OGT, PARP9, PCDHB15, PCSK9, PHB2, PINX1, PLAAT4, PLOD2, PMAIP1, PTGS2, RPS24, SAMHD1, SC5D, SERPINB7, SGO2, SIRT2, SLC15A3, SLC1A3, SLC38A1, SPC24, SPP1, SREBF1, STAT4, TGFB3, TICAM2, TIFA, TLR3, TRIP13, TTK
Column: NIHMS2045162-supplement-Supplementary_Table_2.xls-GO_MSC-KSvsMSC-KSHVKS_Short-Unnamed_27

Genes (91): ABCA3, ACSBG1, AGMO, AKR1C4, ANAPC15, ANKRD53, ANP32B, ASAH2, AURKB, BCL2, BCL3, BIRC5, BST2, BUB1, BUB1B, C1S, CALM3, CCL2, CCNB1, CCR7, CD14, CD58, CD74, CDC20, CDT1, CENPF, CFB, CHAF1B, CHMP3, CTH, DDX60, DHCR7, DLGAP5, EXOC6, FANCD2, FZD5, GCH1, GNB3, GPER1, H3C2, H4C1, H4C12, H4C15, H4C4, H4C9, HASPIN, HAUS8, HLA-DPB1, IFNAR1, IHO1, IL1A, IL6, INSIG2, IRS2, JAK3, KIF22, KLHDC8B, LCMT1, LIF, LY96, MASTL, MSMO1, NDC80, NECAB2, NLRC4, NPC1, NUF2, OAS3, PARP9, PCDHB2, PCDHB6, PDE2A, PDK4, PMAIP1, PRICKLE1, PTGS2, RIGI, RPL11, RPL28, SLC38A2, SPC25, STMN1, TACC3, TAF1L, TICAM2, TLR3, TNC, TNFSF13B, TRIP13, VTN, ZBTB1
Column: NIHMS2045162-supplement-Supplementary_Table_2.xls-GO_MSC-KSvsMSC-KSHVKS_Short-Unnamed_28

Genes (88): ABCA1, ABCA3, ABCC3, ACVR1C, ANKRD53, ANP32B, APOL6, ASPM, AURKA, AURKB, BUB1, BUB1B, C5AR2, CADM1, CBR4, CCNB1, CCR7, CD226, CD74, CDC20, CDCA5, CDK2AP2, CENPF, CFL1, CHMP3, DHCR7, DSE, EPHX2, EREG, FASN, FBXO5, FZD5, GBP1, GTSE1, H1-1, H2AC4, H3C12, H3C3, H4C15, H4C3, HASPIN, HLA-DPB1, HSPA1B, IER3, IL1R1, IL21R, IL6, IRAK3, KIF14, KYNU, LACC1, LDLR, MAP1S, MASTL, MME, MMP21, MSMO1, NCAPG, NCOR1, NECAB1, NFKBIZ, NNMT, NPPC, NUF2, NUSAP1, OAS3, PAX6, PCDHB11, PCDHB3, PDK4, RIGI, RPL15, SC5D, SCARB1, SEPTIN9, SERPINB9, SLC15A3, SRC, STAT1, STAT4, STEAP2, SVEP1, TACC3, TPX2, TRIM56, TTK, TUBG2, UBE2C
Column: NIHMS2045162-supplement-Supplementary_Table_2.xls-GO_MSC-KSvsMSC-KSHVKS_Short-Unnamed_29

Genes (83): ABCA7, AKR1B1, AQP11, ARG2, ASAH2, ASPM, BCL3, CCDC61, CCL2, CCR7, CDC20, CDC25B, CDCA2, CDS1, CDT1, CENPA, CENPF, CHMP3, CNTROB, COL5A1, COLEC12, CSF1, DDX60, DHX58, DLGAP5, ESPL1, FASN, FZD5, GNB3, H1-5, H2AC8, H4C1, H4C14, H4C3, H4C5, H4C9, HASPIN, HLA-DMA, HLA-DPB1, IDI1, IFITM3, IFNA13, INSIG1, INSIG2, IRAK3, KIF11, KIF14, KIF2C, LACC1, LIF, MALT1, MCOLN2, MYD88, NCAPG, NCAPH2, NPC1, P2RY6, PARP9, PCDHB15, PCDHB9, PCSK9, PIBF1, PINX1, PKP4, PLA2G4C, PLAUR, PLB1, PLK1, PNPLA8, PTPRC, RPL32, RPS6KA2, SIRT2, SLC15A3, SLC39A14, SLC6A6, STAT1, STMN1, TICAM2, TNC, TUBG2, UBB, UBE2C
Column: NIHMS2045162-supplement-Supplementary_Table_2.xls-GO_MSC-KSvsMSC-KSHVKS_Short-Unnamed_30

Genes (78): ABCA13, ABCA7, ABCC5, ABHD1, ACSL5, ADAMTS5, AURKB, BLM, BUB1B, C3AR1, C5AR1, CD74, CDCA8, CDO1, CDT1, CENPF, CENPV, CHMP1A, CHMP3, DCTN3, DRG1, ECE2, EPHX2, EREG, FABP3, FANCA, FBXO5, GDPD1, GEM, GIT1, GK, H2AC4, H3C3, H3C8, H4C13, H4C14, HACD2, HASPIN, HAUS7, IFI35, IFI6, IL15, IL1R1, IL21R, IL27RA, IL6, INSIG1, IRAK3, IRF1, JAG1, KIF15, KIF4A, KNSTRN, LACC1, MACROH2A1, MDGA1, NCAPH2, NDC80, NLRC4, NUF2, PARP9, PCDH9, PLK1, PRICKLE1, PRKG2, PTGS2, RHOC, RIGI, RPS6KA2, SCARB1, SERP2, STARD4, THEM5, TICAM2, TLR3, TNFSF13B, TSPAN6, UBE2C
Column: NIHMS2045162-supplement-Supplementary_Table_2.xls-GO_MSC-KSvsMSC-KSHVKS_Short-Unnamed_31

Genes (82): ACOT4, AKR1B1, ANAPC15, ANKRD53, ATP8A1, AURKA, AURKB, AURKC, BCL3, C5AR1, CD14, CD177, CDCA5, CDCA8, CDH13, CDT1, CENPV, CHMP3, CTNNBIP1, DLGAP5, DNAJB9, DTX3L, EBPL, ECM2, EMILIN2, EREG, FABP3, FLNB, GCH1, H2BC8, H3C11, H4C14, H4C4, H4C5, HIF1A, HJURP, HLA-DPB1, HOGA1, HSD17B6, HSPA1A, HSPA1B, IL1A, IL6, INSIG2, IRAK3, IRS2, JAK3, KIF2C, KLHDC8B, LACC1, LEPR, MACROH2A1, MAD2L2, NFKBIZ, NUF2, OAS2, OGT, PARP14, PCDHB2, PDK4, PLD6, PLK1, PLK3, PLSCR1, PSAT1, PTGS2, RAET1G, RPL38, RPL5, SCARB1, SLC13A3, SLC1A3, SLC46A1, SPC24, SPI1, STARD4, TACC3, TGM1, TIFA, TLR3, TOP6BL, TPX2
Column: NIHMS2045162-supplement-Supplementary_Table_2.xls-GO_MSC-KSvsMSC-KSHVKS_Short-Unnamed_32

Genes (80): ABHD5, ADORA1, AQP11, ATP8A1, AURKC, BIRC5, CCDC61, CD14, CD177, CDCA5, CDCA8, CDT1, CENPA, CENPV, CIT, DGKH, DOT1L, DPF3, DSEL, ECM2, ELOVL5, EMILIN2, ESPL1, FANCD2, FPR1, GEM, GLS, GPR3, H2AC8, H3C2, H3C8, H4C15, HASPIN, HIF1A, HJURP, HLA-DPA1, HSPA1B, IFNA13, IHO1, IL1R1, IL33R, IL6, IRS2, ISG15, KLHDC8B, LDLR, LEPR, LPCAT3, MALT1, MYOZ2, NDC80, NFATC2, NLRC4, NPC1, NUSAP1, OAS3, PCDHB11, PCDHGB2, POLB, PRC1, PTGS2, PTPRC, RAD51, RPL10A, SARM1, SLC18B1, SLC38A1, SLC39A6, SOCS3, SPC24, SPC25, STAT1, TDRKH, TFAP2A, TGFB3, TLR3, TNXB, TPX2, TUBGCP5, ZWINT
Column: NIHMS2045162-supplement-Supplementary_Table_2.xls-GO_MSC-KSvsMSC-KSHVKS_Short-Unnamed_33

Genes (77): ABCC3, AKR1B1, AMIGO2, ANKRD53, ARF1, ASAH2, ASPM, AURKB, BCL3, BCL7A, BIRC5, BST2, CBR4, CCDC61, CCND1, CD14, CD226, CDC25C, CDCA5, CSF1, DHCR7, DHX58, DLGAP5, DTX3L, FANCD2, FBXO5, FPR1, GDPD1, GEM, GPM6B, H2BC17, H2BC8, H4C13, HES1, HJURP, HLA-DMA, HLA-DPB1, HMGB2, HMGCS1, HSPA1B, IER3, IL20RB, IL6, IRAK3, KIF11, KIF15, KIFC1, LDLR, LY96, MAP1S, MSMO1, MX1, NEK2, NFKBIZ, NLRC3, PCDHB9, PGAM4, PLK1, PNPLA3, PTGES3, RAPGEF4, RBP5, RHOC, RNF139, RPLP0, RPS27A, SLC22A4, SPC24, STARD4, SVEP1, TAF1L, TDRKH, TLR3, TNFSF9, TNXB, TOP2A, TTK
Column: NIHMS2045162-supplement-Supplementary_Table_2.xls-GO_MSC-KSvsMSC-KSHVKS_Short-Unnamed_34

Genes (78): ABCC3, ABHD5, ANKRD53, BCL2L1, BCL7A, BIRC5, BLM, BST2, BUB1, C1QTNF12, C1S, CCDC88B, CCNB1, CD226, CDC25B, CDCA5, CDCA8, CHMP1A, CLDN23, COL7A1, CSF1, CTH, CXCL6, CYP2E1, DENND1B, DHX58, E2F1, EDN1, ESPL1, FANCD2, FASN, GPER1, H2BC13, H2BC17, H3C1, H3C2, H3C4, H4C4, HACD4, HASPIN, HAUS5, HIF1A, HLA-DMA, HLA-DPB1, HSD17B12, IFI44L, IL15, KIF15, KIF2C, KIF4A, LDLR, LGR4, MC1R, NDC80, NFKBIZ, NUDC, NUF2, NUSAP1, OAS3, PLA2G4C, PLBD1, PLSCR1, PNPLA8, PRICKLE1, RPLP2, SIRT2, SLC15A3, SLC38A1, SLC39A8, SLC9A9, SOCS3, SPC24, SPP1, STARD4, TLR3, TNXB, TSPAN6, TUBGCP5
Column: NIHMS2045162-supplement-Supplementary_Table_2.xls-GO_MSC-KSvsMSC-KSHVKS_Short-Unnamed_35

Genes (73): ABCA5, ABHD1, ANKRD53, ARID5A, AURKB, AVEN, BCL7A, BEST1, BIRC5, BSCL2, BST2, BUB1, C1S, CD177, CD226, CDC20, CHMP1A, COL7A1, COLEC12, CXCL6, CYP2E1, DTX3L, ESPL1, FBXO5, FMOD, GALNT15, GNB3, H3C10, H3C12, H3C4, H4C2, HABP4, HAUS5, HLA-DPB1, HMGB2, HSD17B6, IDI1, IFNA13, IRS2, JAK3, KIF2C, KIF4A, KIF4B, KNSTRN, MALT1, NCAPG2, NCAPH, NDC80, NFKBIZ, NPC1, OAS3, PARP9, PDK4, PLB1, PRICKLE1, RAD54L, RIGI, RPL30, RPS6KA3, SCN1A, SHB, SIRT2, SLC1A3, SPC24, SPP1, STMN1, TACC3, TICAM2, TIFA, TNFSF13B, TSPAN6, WNT4, ZBTB1
Column: NIHMS2045162-supplement-Supplementary_Table_2.xls-GO_MSC-KSvsMSC-KSHVKS_Short-Unnamed_36

Genes (71): ACOT4, AKR1B1, ANAPC15, ANKRD53, APOBEC3D, ASAH2, ASS1, AURKA, AURKB, AURKC, BIRC5, BUB1, C5AR1, CADM1, CARD9, CDC20, CENPE, CENPF, CLDN15, COL24A1, CTDSPL, CXCL6, DHCR7, DLGAP5, FMOD, GNB3, GRPR, H2BC13, H2BC15, H3C7, H4C2, H4C9, HACD4, HAUS8, HIF1A, HSD17B14, HTR2A, IFI35, IL21R, IL27RA, IL6, ITGB3, JUN, KIF20A, KIF2C, KIF4A, KNSTRN, MAD2L2, MALT1, MKI67, NCAPH, NLRC4, OAS3, OXTR, PARP9, PLK1, PNPLA3, PRKG2, RIGI, RPS12, SAPCD2, SLC13A3, SLC15A3, SLC1A5, SLCO5A1, SPC25, ST3GAL6, STAT1, TIFA, TRIP13, UNC93B1
Column: NIHMS2045162-supplement-Supplementary_Table_2.xls-GO_MSC-KSvsMSC-KSHVKS_Short-Unnamed_37

Genes (71): ABCA3, ABHD5, ACSBG1, ADTRP, AKR1B1, ATP1B3, AURKB, BUB1, CCL20, CDC20, CDCA8, CENPH, CIITA, COL24A1, COL5A2, DHX58, DLGAP5, EIF3G, ELOVL5, FLCN, FUT2, GPR3, H2BC11, H2BC15, H3C11, H3C12, H4C13, HAUS8, HSD17B6, HSPA1A, HSPA1B, HTR2A, IFI16, IHO1, IL27RA, IL33R, IL6, IRAK3, IRS2, KIF2C, LIG4, MAD2L2, MSX2, MX1, NEK2, NFKBIZ, NLRC4, NMI, NPC1, NTNG2, NUF2, NUSAP1, OGT, P2RY6, PIBF1, PIK3R1, PINX1, PLK1, PRC1, PTPRC, RIGI, RPL6, SLC15A3, SLC39A8, SLC44A1, SPAG5, TICAM2, TPX2, TRIP13, TTK, UBB
Column: NIHMS2045162-supplement-Supplementary_Table_2.xls-GO_MSC-KSvsMSC-KSHVKS_Short-Unnamed_38

Paper: PMC12068558 (part 13 of 19)
